Gene lists read by software from the paper's tables and supplementary files (Rummagene). Names were converted to human gene symbols, whatever the organism studied; row order is not kept.

Genes (18): PAK5, FGFR2, ITK, TAF1L, AURKA, MAP2K4, NTRK3, BRD2, CHUK, ATM, TGFBR2, DCLK3, EPHA6, BRAF, RPS6KA2, STK11, TTN, ERN1
Column: v1.xml-Table_3-Gene

Paper: PMC2712719
